Paper: PMC9160003
Source: Rummagene, which extracts columns of genes from supplementary tables. Genes are given as human symbols even where the study used another organism, and not in the table's order.

Column: 41389_2022_406_MOESM4_ESM.xlsx-common-ATACchanged-enhancer_pea-Unnamed_14
Caption: h and performed the assay for transposase accessible chromatin coupled to next-generation sequencing (ATAC-seq) [2**3**]  Supplementary Table 3
Genes (726): AAGAB ABCB9 ABCC1 ABHD4 ABR ACAA2 ACOT11 ACOX2 ACTN1 ACTN4 ADCY9 ADGRA2 ADRA1B AEBP1 AEBP2 AFF3 AGRN AHCYL1 AHNAK ALG9 ALKBH5 ALLC ALX4 AMIGO2 AMN1 ANGPTL2 ANKDD1A ANKFY1 ANKRD2 ANKRD46 ANKRD63 ANKS1A ANO6 ANXA2 ANXA4 APBB2 APOO AQP8 ARHGAP18 ARHGAP23 ARHGAP24 ARHGEF10L ARHGEF16 ARHGEF3 ARID3A ARL3 ARMC9 ARMH4 ARSI ASAH2B ASAP1 ASB2 ASCC1 ASIC1 ATE1 ATF3 ATOH7 ATOX1 ATP11A ATP13A2 ATP6V0A1 ATP9A AVPR1A AVPR2 BAIAP2L1 BAK1 BBS12 BCAR1 BCL2L13 BDNF BEGAIN BEND3 BFSP1 BHLHE41 BICD1 BICRA BIN1 BMF BOK BRSK2 BTBD1 BTBD7 BTG3 C11orf87 C12orf75 C18orf32 CA12 CABCOCO1 CABLES1 CACNA1H CALCOCO1 CAPN2 CAPS2 CBX4 CBX7 CCDC117 CCDC174 CCDC188 CCDC71L CCDC9B CCKAR CCN5 CCNP CCNY CD177 CD247 CD70 CD82 CD83 CDC7 CDH2 CDK5RAP3 CDKN3 CDRT15 CDV3 CENPX CEP162 CEP97 CERS4 CFAP144 CFAP184 CFAP251 CGNL1 CHD4 CHMP6 CIAO2A CLEC16A CLIC4 CLYBL CMTM2 CNIH3 CNKSR3 CNN3 CNST COL11A1 COL9A1 COPS6 COQ2 COX4I2 CPNE5 CPPED1 CRX CRY1 CSF1 CSMD3 CSRP1 CTNNBIP1 CTPS1 CTSF CTTN CUEDC1 CXADR CYRIB CYTH3 DAG1 DAO DAPK2 DCAKD DCP2 DDAH1 DDIT4 DDX20 DENND4C DEPDC1B DESI2 DGKD DLG2 DMD DMKN DMRTB1 DNAJB13 DNAJB6 DNAJB9 DNAJC1 DPH6 DST DTNBP1 DUSP6 DYNC1I2 DYSF EDEM2 EEF1A1 EEIG1 EFCAB5 EFNA5 EFR3A EGFR EHD4 EIF2AK1 EIF4B ELOVL7 EML4 EMP1 EMSY ENSA EPB41 EPB41L1 EPHA2 EPS15L1 EPS8L3 ERCC2 ERCC5 ERRFI1 ESYT2 ETV4 EVA1A EXOC5 EXTL1 F2R FABP6 FAM107A FAM169A FAM221A FBXO28 FBXO47 FEZ2 FGD2 FGF12 FGF18 FGFR2 FHAD1 FHL2 FHL3 FIGN FLNB FMNL2 FOS FRMD4A FRMD4B FSCN1 FSTL1 FTH1 FZD2 FZD5 G6PC1 GADD45B GALM GARRE1 GCNT4 GCOM1 GDF15 GEMIN6 GJA1 GLIS3 GMPS GNA12 GNA13 GNAT2 GNAT3 GNPNAT1 GPD1L GPR149 GPR20 GPR78 GREB1L GRK5 GSE1 GSG1 GSTM5 GYG1 HAAO HACE1 HAPLN3 HAPSTR1 HEMK2 HMOX1 HMOX2 HPCAL1 HRCT1 HS6ST1 HS6ST2 HSF2 HSPG2 HTR2B IBTK IER5 IER5L IFT20 IFT70A IGDCC4 IGF2BP1 IGFBP3 IGFL3 IGSF6 IL17RD IL34 INPP4B IPO11 IQGAP2 IQSEC1 IRAK1 ITCH ITGA4 ITGAV ITGB1 ITGB6 ITPKB ITPR2 ITSN1 JDP2 JRK KASH5 KATNIP KBTBD8 KCMF1 KCNE2 KCTD10 KCTD20 KCTD6 KIAA0930 KLHL15 KPNA2 L3MBTL3 LAPTM5 LAYN LCA5 LDLRAP1 LEMD2 LETM2 LGALS3 LGI1 LHX2 LINGO1 LIPG LLPH LMNA LMOD1 LOXL2 LPIN3 LRATD2 LRCH3 LRRC42 LRRFIP2 LTBP2 LTN1 LURAP1 LUZP1 LYN LYRM1 LYRM9 LZTS1 MACF1 MAN1C1 MAP4 MARVELD3 MBP MCAT MCFD2 MCMBP MDH1 MECP2 MED13 METAP1D METTL9 MGAT1 MGMT MICAL2 MICU3 MID1 MITF MLH1 MMADHC MOSPD1 MRPL48 MRPS10 MRPS18A MRPS23 MRPS24 MSI2 MSRB3 MTHFD1L MTNR1A MTSS2 MTUS1 MUC20 MXD3 MYBPH MYH9 MYL10 MYLK2 MYLK4 MYO3B MYOC MYOF MYPN NANOGP8 NCOR2 NEDD4 NEDD9 NEK6 NENF NF2 NFE2L3 NFKB2 NME1-NME2 NME7 NMNAT1 NMNAT2 NMNAT3 NPLOC4 NPVF NR1D2 NRF1 NRM NRROS NSMCE2 NT5C2 NT5DC4 NTRK1 NUAK1 NUAK2 NUDT12 NUPR1 NXF3 NXN NYAP1 OCLN OLFML2A OMA1 OMG OR2J2 ORM1 OSGIN2 OVCH2 P3H2 PAAF1 PACS1 PARD3 PARD6B PCED1B PDE6G PDGFRA PDIA5 PDLIM2 PDLIM3 PDS5A PDSS2 PDXK PEAR1 PEX14 PFDN1 PFKP PGD PGPEP1L PHLDA1 PHLDA3 PHLPP1 PIK3CB PIK3CD PINK1 PIP5K1C PIWIL4 PKD1L2 PKIG PKM PKN3 PLAC8L1 PLB1 PLEKHM3 PLLP PLXNA1 POLR1A POMT2 POU2F2 PPARD PPFIBP2 PPM1H PPP1R12C PPP2R1B PRDM11 PRDX3 PRICKLE2 PRKAG2 PRODH PRPH PRRT1B PRSS23 PRSS48 PSAP PSG1 PSG11 PSG2 PSG6 PSG7 PSMA4 PTGFRN PTGS1 PTK2 PWP1 PYGM PYGO1 RAB10 RAB11FIP1 RAB3D RAD23B RAD51B RANGAP1 RAPGEF1 RAPGEF6 RASAL2 RBFOX2 RBM20 RBM47 RBM6 RBP7 RBPJ RBPMS REEP3 REV1 RFC3 RFK RFLNB RFPL4B RFX2 RGS1 RGS3 RHOF RIPOR3 RMI2 RNASET2 RNF145 RNF185 RNF216 RNF220 RPEL1 RPL17 RPL31 RPRM RPS10 RPS26 RPS6KA1 RPS6KA2 RPTOR RRBP1 RTL10 RUSC2 RYK SAE1 SAMD4A SAT1 SCAND1 SCGB1A1 SEC14L1 SEMA3E SEMA3F SEMA7A SEPTIN9 SERPINE1 SERPINF1 SERTAD2 SH2B2 SH2D5 SH3RF2 SLC12A9 SLC13A4 SLC22A16 SLC23A3 SLC25A17 SLC25A18 SLC25A33 SLC25A39 SLC25A47 SLC25A51 SLC35F6 SLC39A13 SLC3A2 SLC45A1 SLC4A8 SLC6A17 SLC6A6 SLC7A6 SLC7A6OS SLC7A8 SLC8A1 SLF2 SLX4IP SMAD6 SMAD7 SMARCA4 SMIM20 SMURF2 SNRPF SNX27 SNX33 SOST SOWAHB SPAG17 SPAG9 SPARC SPATS1 SPIRE2 SPNS2 SPOP SPP2 SPPL2A SPRY1 SRCIN1 SRSF3 SRSF4 SSPN ST8SIA6 STAG2 STAM STAT3 STAT5A STK4 STPG4 SULF2 SULT2A1 SULT2B1 SUN5 SUSD1 SYBU SYNPO SZRD1 TAB2 TAC4 TANK TARBP1 TARS2 TBKBP1 TCEA1 TCEAL9 TCP11 TDRP TEAD3 TEKT2 TENT4B TENT5B TET3 TEX10 TEX19 TFDP3 TFE3 TFPI TGFBR3 TGFBRAP1 THADA THOC2 TIFAB TIMP2 TLE4 TLL1 TM4SF18 TMCC2 TMCO4 TMED10 TMEM120B TMEM160 TMEM178A TMEM201 TMEM219 TMEM43 TMEM94 TMPRSS12 TNFAIP2 TNFRSF10B TNFRSF6B TNIP1 TNNC1 TNNI1 TOB1 TOM1L2 TOMM7 TOX2 TP53I11 TPM1 TRAF3IP2 TRAK1 TRAM2 TRANK1 TRIM8 TRIO TRIP4 TRPS1 TRPV2 TSEN15 TTC28 TTC33 TTLL6 TXN2 UBE2H UBE4B UCP2 UPK3B USP2 UTP14A UTP25 VASN VAV2 VEGFA VGLL4 VMP1 VPS41 VPS53 VXN WDR11 WDR75 WDR89 WIPF2 WLS WNT11 WNT2B WNT5A WWC1 XCR1 XIAP XKR7 XPO1 YEATS2 ZBTB18 ZBTB43 ZC3H15 ZC3HC1 ZCCHC14 ZDHHC2 ZFHX3 ZFP64 ZMIZ1 ZMYND8 ZNF251 ZNF648 ZNF774 ZNF775 ZNF780A ZNHIT3

Column: 41389_2022_406_MOESM4_ESM.xlsx-common-ATACchanged-enhancer_pea-Unnamed_15
Caption: h and performed the assay for transposase accessible chromatin coupled to next-generation sequencing (ATAC-seq) [2**3**]  Supplementary Table 3
Genes (726): AAGAB ABCB9 ABCC1 ABHD4 ABR ACAA2 ACOT11 ACOX2 ACTN1 ACTN4 ADCY9 ADGRA2 ADRA1B AEBP1 AEBP2 AFF3 AGRN AHCYL1 AHNAK ALG9 ALKBH5 ALLC ALX4 AMIGO2 AMN1 ANGPTL2 ANKDD1A ANKFY1 ANKRD2 ANKRD46 ANKRD63 ANKS1A ANO6 ANXA2 ANXA4 APBB2 APOO AQP8 ARHGAP18 ARHGAP23 ARHGAP24 ARHGEF10L ARHGEF16 ARHGEF3 ARID3A ARL3 ARMC9 ARMH4 ARSI ASAH2B ASAP1 ASB2 ASCC1 ASIC1 ATE1 ATF3 ATOH7 ATOX1 ATP11A ATP13A2 ATP6V0A1 ATP9A AVPR1A AVPR2 BAIAP2L1 BAK1 BBS12 BCAR1 BCL2L13 BDNF BEGAIN BEND3 BFSP1 BHLHE41 BICD1 BICRA BIN1 BIVM-ERCC5 BMF BOK BRSK2 BTBD1 BTBD7 BTG3 C11orf87 C12orf75 C18orf32 CA12 CABCOCO1 CABLES1 CACNA1H CALCOCO1 CAPN2 CAPS2 CBX4 CBX7 CCDC117 CCDC174 CCDC188 CCDC71L CCDC9B CCKAR CCN5 CCNP CCNY CD177 CD247 CD70 CD82 CD83 CDC7 CDH2 CDK5RAP3 CDKN3 CDRT15 CDV3 CENPX CEP162 CEP97 CERS4 CFAP144 CFAP184 CFAP251 CGNL1 CHD4 CHMP6 CIAO2A CLEC16A CLIC4 CLYBL CMTM2 CNIH3 CNKSR3 CNN3 CNST COL11A1 COL9A1 COPS6 COQ2 COX4I2 CPNE5 CPPED1 CRX CRY1 CSF1 CSMD3 CSRP1 CTNNBIP1 CTPS1 CTSF CTTN CUEDC1 CXADR CYRIB CYTH3 DAG1 DAO DAPK2 DCAKD DCP2 DDAH1 DDIT4 DDX20 DENND4C DEPDC1B DESI2 DGKD DLG2 DMD DMKN DMRTB1 DNAJB13 DNAJB6 DNAJB9 DNAJC1 DPH6 DST DTNBP1 DUSP6 DYNC1I2 DYSF EDEM2 EEF1A1 EEIG1 EFCAB5 EFNA5 EFR3A EGFR EHD4 EIF2AK1 EIF4B ELOVL7 EML4 EMP1 EMSY ENSA EPB41 EPB41L1 EPHA2 EPS15L1 EPS8L3 ERCC2 ERRFI1 ESYT2 ETV4 EVA1A EXOC5 EXTL1 F2R FABP6 FAM107A FAM169A FAM221A FBXO28 FBXO47 FEZ2 FGD2 FGF12 FGF18 FGFR2 FHAD1 FHL2 FHL3 FIGN FLNB FMNL2 FOS FRMD4A FRMD4B FSCN1 FSTL1 FTH1 FZD2 FZD5 G6PC1 GADD45B GALM GARRE1 GCNT4 GCOM1 GDF15 GEMIN6 GJA1 GLIS3 GMPS GNA12 GNA13 GNAT2 GNAT3 GNPNAT1 GPD1L GPR149 GPR20 GPR78 GREB1L GRK5 GSE1 GSG1 GSTM5 GYG1 HAAO HACE1 HAPLN3 HAPSTR1 HEMK2 HMOX1 HMOX2 HPCAL1 HRCT1 HS6ST1 HS6ST2 HSF2 HSPG2 HTR2B IBTK IER5 IER5L IFT20 IFT70A IGDCC4 IGF2BP1 IGFBP3 IGFL3 IGSF6 IL17RD IL34 INPP4B IPO11 IQGAP2 IQSEC1 IRAK1 ITCH ITGA4 ITGAV ITGB1 ITGB6 ITPKB ITPR2 ITSN1 JDP2 JRK KASH5 KATNIP KBTBD8 KCMF1 KCNE2 KCTD10 KCTD20 KCTD6 KIAA0930 KLHL15 KPNA2 L3MBTL3 LAPTM5 LAYN LCA5 LDLRAP1 LEMD2 LETM2 LGALS3 LGI1 LHX2 LINGO1 LIPG LLPH LMNA LMOD1 LOXL2 LPIN3 LRATD2 LRCH3 LRRC42 LRRFIP2 LTBP2 LTN1 LURAP1 LUZP1 LYN LYRM1 LYRM9 LZTS1 MACF1 MAN1C1 MAP4 MARVELD3 MBP MCAT MCFD2 MCMBP MDH1 MECP2 MED13 METAP1D METTL9 MGAT1 MGMT MICAL2 MICU3 MID1 MITF MLH1 MMADHC MOSPD1 MRPL48 MRPS10 MRPS18A MRPS23 MRPS24 MSI2 MSRB3 MTHFD1L MTNR1A MTSS2 MTUS1 MUC20 MXD3 MYBPH MYH9 MYL10 MYLK2 MYLK4 MYO3B MYOC MYOF MYPN NANOGP8 NCOR2 NEDD4 NEDD9 NEK6 NENF NF2 NFE2L3 NFKB2 NME1-NME2 NME7 NMNAT1 NMNAT2 NMNAT3 NPLOC4 NPVF NR1D2 NRF1 NRM NRROS NSMCE2 NT5C2 NT5DC4 NTRK1 NUAK1 NUAK2 NUDT12 NUPR1 NXF3 NXN NYAP1 OCLN OLFML2A OMA1 OMG OR2J2 ORM1 OSGIN2 OVCH2 P3H2 PAAF1 PACS1 PARD3 PARD6B PCED1B PDE6G PDGFRA PDIA5 PDLIM2 PDLIM3 PDS5A PDSS2 PDXK PEAR1 PEX14 PFDN1 PFKP PGD PGPEP1L PHLDA1 PHLDA3 PHLPP1 PIK3CB PIK3CD PINK1 PIP5K1C PIWIL4 PKD1L2 PKIG PKM PKN3 PLAC8L1 PLB1 PLEKHM3 PLLP PLXNA1 POLR1A POMT2 POU2F2 PPARD PPFIBP2 PPM1H PPP1R12C PPP2R1B PRDM11 PRDX3 PRICKLE2 PRKAG2 PRPH PRRC2B PRRT1B PRSS23 PRSS48 PSAP PSG1 PSG11 PSG2 PSG6 PSG7 PSMA4 PTGFRN PTGS1 PTK2 PWP1 PYGM PYGO1 RAB10 RAB11FIP1 RAB3D RAD23B RAD51B RANGAP1 RAPGEF1 RAPGEF6 RASAL2 RBFOX2 RBM20 RBM47 RBM6 RBP7 RBPJ RBPMS REEP3 REV1 RFC3 RFK RFLNB RFPL4B RFX2 RGS1 RGS3 RHOF RIPOR3 RMI2 RNASET2 RNF145 RNF185 RNF216 RNF220 RPEL1 RPL17 RPL31 RPRM RPS10 RPS26 RPS6KA1 RPS6KA2 RPTOR RRBP1 RTL10 RUSC2 RYK SAE1 SAMD4A SAT1 SCAND1 SCGB1A1 SEC14L1 SEMA3E SEMA3F SEMA7A SEPTIN9 SERPINE1 SERPINF1 SERTAD2 SH2B2 SH2D5 SH3RF2 SLC12A9 SLC13A4 SLC22A16 SLC23A3 SLC25A17 SLC25A18 SLC25A33 SLC25A39 SLC25A47 SLC25A51 SLC35F6 SLC39A13 SLC3A2 SLC45A1 SLC4A8 SLC6A17 SLC6A6 SLC7A6 SLC7A6OS SLC7A8 SLC8A1 SLF2 SLX4IP SMAD6 SMAD7 SMARCA4 SMIM20 SMURF2 SNRPF SNX27 SNX33 SOST SOWAHB SPAG17 SPAG9 SPARC SPATS1 SPIRE2 SPNS2 SPOP SPP2 SPPL2A SPRY1 SRCIN1 SRSF3 SRSF4 SSPN ST8SIA6 STAG2 STAM STAT3 STAT5A STK4 STPG4 SULF2 SULT2A1 SULT2B1 SUN5 SUSD1 SYBU SYNPO SZRD1 TAB2 TAC4 TANK TARBP1 TARS2 TBKBP1 TCEA1 TCEAL9 TCP11 TDRP TEAD3 TEKT2 TENT4B TENT5B TET3 TEX10 TEX19 TFDP3 TFE3 TFPI TGFBR3 TGFBRAP1 THADA THOC2 TIFAB TIMP2 TLE4 TLL1 TM4SF18 TMCC2 TMCO4 TMED10 TMEM120B TMEM160 TMEM178A TMEM201 TMEM219 TMEM43 TMEM94 TMPRSS12 TNFAIP2 TNFRSF10B TNFRSF6B TNIP1 TNNC1 TNNI1 TOB1 TOM1L2 TOMM7 TOX2 TP53I11 TPM1 TRAF3IP2 TRAK1 TRAM2 TRANK1 TRIM8 TRIO TRIP4 TRPS1 TRPV2 TSEN15 TTC28 TTC33 TTLL6 TXN2 UBE2H UBE4B UCP2 UPK3B USP2 UTP14A UTP25 VASN VAV2 VEGFA VGLL4 VMP1 VPS41 VPS53 VXN WDR11 WDR75 WDR89 WIPF2 WLS WNT11 WNT2B WNT5A WWC1 XCR1 XIAP XKR7 XPO1 YEATS2 ZBTB18 ZBTB43 ZC3H15 ZC3HC1 ZCCHC14 ZDHHC2 ZFHX3 ZFP64 ZMIZ1 ZMYND8 ZNF251 ZNF648 ZNF774 ZNF775 ZNF780A ZNHIT3
